Gene lists read by software from the paper's tables and supplementary files (Rummagene). Names were converted to human gene symbols, whatever the organism studied; row order is not kept.

Genes (5): EP300, SMARCA2, HDAC9, EZH2, PRMT5
Column: IEPI_17_2430169.nxml-Table_2-Target

Paper: PMC11702999
